Gene lists read by software from the paper's tables and supplementary files (Rummagene). Names were converted to human gene symbols, whatever the organism studied; row order is not kept.

Genes (354): LYZ PHEX CD74 GABRA2 LTA HRH3 CGA UTS2R PLG PPY CD3D CD14 MYF6 CD84 SLC18A3 FCER1A CASR GZMB PTPRC MDGA2 PLA2G4F IL2RB BLK MUCL1 FOXP3 MAG KCNE4 POU2AF1 SRGN FGD2 TPTE2 SERPINB4 PHOX2A GDF5 GPR17 OMG FPR2 BTK SIX3 CCL4 SLC5A1 FMO3 IGF2 SELENOV P2RY13 SIRPG CD33 LTF DOK2 CYP3A7 CCL17 ALOX5AP COL9A3 TLX1 PIK3C2G MUC2 MEPE RIMS1 UPK2 SLAMF1 CXCL11 TAGAP IGLL5 CD209 KCNQ2 CD180 CXCL13 GSTA3 CCR4 FGF4 CCL3 ANPEP ADCYAP1 CD7 CD27 FASLG PIK3CG LCP2 OR2T8 S1PR4 CIDEC NTS PMCH KCNH5 LCK KNG1 RGS7 ABI3BP GABRA6 ASCL1 SELL CCL5 ARHGAP36 CYP2F1 DAB1 MYOG MMP9 POU3F2 RHOH HTR1E CD70 P2RY10 ABI3 TNFSF13B HP CYBB CCL22 UPK1A GPR65 TNFRSF1B CXCR3 ADH7 FPR1 IL12RB1 ITK OTX2 IRX4 ITGB2 SERPINA1 GCGR CD36 TYROBP TFF2 RGS1 CCL8 CLEC4M PROKR2 C7 TNFRSF9 ARHGAP15 GPR18 HTR6 ADIPOQ CD8B ADH1B IL18RAP SLIT1 KCNQ3 CXCR6 JCHAIN CD3G NPSR1 PDCD1 BMP4 CD38 WNT16 CCL13 P2RY12 CD274 SFTPB FGB AOC1 XCR1 CCR8 GHRH RET SGCA PTPN22 MUC5B RAG2 PVALB PIK3R5 WNT7A TLR8 IFNG KCNG3 CD80 PAX2 ITGAM CYP26B1 QRFPR CCR2 MC4R RAPSN CCRL2 RNF128 KLK2 TRAT1 COL4A3 CXCR5 LAG3 EVX1 NLRP4 PRSS1 CD8A CAMP CD4 SCGB2A2 PLIN1 CD86 FPR3 CYP2C9 FGA EPHA8 HAVCR2 CD5 GRM5 MMP8 GPC5 CXCL10 GCK PLA2G2A CALCA PAX5 ARHGAP9 LCN2 CCL1 CTLA4 SFRP5 CCL18 CCR7 DDC FCER1G ITGAX CSF1R CCL21 SPI1 TNFRSF17 KCNA3 C3AR1 NCAN FGFR3 IGF2BP1 DOCK2 AQP2 SH2D1A NPFFR2 CCL20 UGT1A6 ATOH1 IL2 OR2T33 GABRG2 UBASH3A PPARGC1A SLA2 KLRD1 GRIN2B FCER2 MUC21 CD28 NKX6-1 FGF3 KLK4 C1QA SIGLEC14 GAL SLA C1QB PNOC CCR5 DBH CD48 DLX2 CTSS FCGR3A GATA1 CCKBR HSD11B1 OR7D4 NEUROD1 FCGR2B APCS PLD4 TLR10 PTH2 NCF4 LY96 ICAM3 TLR7 HLA-DRB1 OPRK1 CD3E FOXG1 AQP4 CCL19 CD40LG PNMT CCL7 UTS2 PDIA2 CHRM1 SELPLG GPR55 SGCG PLA2G4D FCGR2A CCR6 IL2RG CD2 DRD5 HELT HPGD PDCD1LG2 C1QC ZBP1 ITGAL IRF4 OR11H4 IL2RA PRF1 OR2V1 PROK2 IL7R NCF2 IL9R CALB2 CXCL9 GALR2 IL21R SIM1 KLRC2 PAPPA2 CD163 SOSTDC1 CD79A CD247 GRAP2 FGR LY86 MMP1 TFF1 ELSPBP1 SFRP4 GNAT3 CD244 EFNA2 NKX2-1 FYB1 PDX1 KLRC1 LSP1 SLC2A2 EOMES GZMA FEV LIN28A IL17A HLA-DRB5 CCL23 RGS18 RAC2 CD226 ZAP70 LMX1B C9 IKZF1 PTF1A TREM2 MYOD1 MAFA TNFRSF13B MUC13 PAX7
Column: jcav13p0496s4.xlsx-Sheet1-Unnamed_18
Caption: Supplementary table 4: Degree of correlation network in pan-cancer  Click here for additional data file

Genes (50): CXCL10 C3AR1 CD3G GZMA LCP2 MCHR2 NMUR2 CCR4 P2RY13 ARHGAP9 PIK3CG CD74 GNAT3 C3 CXCR1 C1QA CXCL12 PTPRC CXCL9 C1QC TRAT1 ICAM3 TYROBP CD2 CD8A FCER1G KNG1 FPR1 CD48 BDKRB1 ITK CCR1 GPR65 IL12RB1 CCR5 RGS18 CD3E CXCL1 SH2D1A SLA SPI1 CXCR3 P2RY10 CASR FPR2 C1QB DOCK2 CD3D DOK2 CCL5
Column: jcav13p0496s5.xlsx-Sheet1-Table_S5_Causal_network_gene_pairs_with_weight_0_5_of_10_cancers
Caption: Supplementary table 5: Causal network gene pairs with weight 0.5 of 10 cancers  Click here for additional data file

Genes (49): CD48 SH2D1A GZMA CD2 CXCL12 CXCR1 PIK3CG TRAT1 CD3G C3AR1 C1QA ICAM3 ITK C3 NMUR2 CD3D PTPRC C1QC GPR65 LCP2 CXCL1 CCR5 CCR2 TYROBP CCL21 TAGAP CD8A NPY FPR2 CCR1 P2RY10 CXCL10 SPI1 BDKRB1 SLA CCL5 DOK2 DOCK2 ARHGAP9 CCL13 CXCL9 CXCR3 RGS18 IL12RB1 CCR8 FPR1 P2RY13 CD3E FCER1G
Column: jcav13p0496s5.xlsx-Sheet1-Unnamed_1
Caption: Supplementary table 5: Causal network gene pairs with weight 0.5 of 10 cancers  Click here for additional data file

Genes (48): CCL5 CXCL9 GPR65 LCP2 IL12RB1 CD48 LCK SST CCR6 P2RY13 CCR7 PTPRC CD74 NPY CD3E CD3D DOK2 PMCH CCR1 CD8A ITK CCR8 CXCL10 C1QB CCL21 CD3G SH2D1A DOCK2 SPI1 C1QC ARHGAP9 C1QA CXCR3 CXCL11 FCER1G TYROBP CCR5 GZMA PIK3CG CCR4 C3AR1 TAGAP FPR2 SLA CXCR5 RGS18 ICAM3 CD2
Column: jcav13p0496s5.xlsx-Sheet1-Unnamed_3
Caption: Supplementary table 5: Causal network gene pairs with weight 0.5 of 10 cancers  Click here for additional data file

Genes (51): FCER1G C1QB CD48 CXCL9 CD8A C1QA CD3G CCL5 PTPRC PIK3CG CCR7 CD2 CCR6 DOCK2 CXCL10 DOK2 FPR2 ARHGAP9 SLA RGS18 IL12RB1 SH2D1A C3AR1 CD3E CCL13 CD74 CXCL11 GZMA GPR65 CXCR3 SPI1 CCR4 CCR8 P2RY10 C1QC CCR5 CCR2 LCP2 TRAT1 CCR1 TYROBP P2RY13 FPR1 TAGAP CXCR5 CD3D ITK LCK ICAM3 CCL21 SST
Column: jcav13p0496s5.xlsx-Sheet1-Unnamed_4
Caption: Supplementary table 5: Causal network gene pairs with weight 0.5 of 10 cancers  Click here for additional data file

Genes (45): C3 RGS18 CCR5 ADCY8 CD48 CD3D C1QB GPR65 CXCR1 POMC PTPRC CCL13 SPI1 PIK3CG SLA ITK TYROBP CD3G CD8A P2RY10 CD3E TRAT1 FPR2 CCR4 CXCR5 LCP2 FCER1G P2RY13 ARHGAP9 CCR7 CXCL9 DOK2 CD2 CD74 C1QA DOCK2 IL12RB1 CNR1 CCL5 CCR2 CCR1 C3AR1 CCR8 RGS1 C1QC
Column: jcav13p0496s5.xlsx-Sheet1-Unnamed_6
Caption: Supplementary table 5: Causal network gene pairs with weight 0.5 of 10 cancers  Click here for additional data file

Genes (50): P2RY10 CCR5 C1QC ITK C1QB POMC RGS1 CXCR5 TRAT1 DOCK2 FPR1 CD3G PPBP ICAM3 FPR2 ARHGAP9 CXCR1 CCR8 CCR4 TAGAP CD8A RGS18 GZMA SPI1 CD74 CXCL10 CD2 CXCL9 CD3D TYROBP CNR1 CCR2 SH2D1A IL12RB1 CD3E CCL21 LCP2 CD48 CCR1 CCL5 FCER1G C3 SLA CCR7 CCL13 C1QA DOK2 C3AR1 P2RY13 PTPRC
Column: jcav13p0496s5.xlsx-Sheet1-Unnamed_7
Caption: Supplementary table 5: Causal network gene pairs with weight 0.5 of 10 cancers  Click here for additional data file

Genes (39): HTR1A MCHR1 CCL21 RGS18 SLA FCER1G SH2D1A CCL5 C1QB DRD2 C1QA CD74 ARHGAP9 SPI1 PTPRC P2RY13 CD3D DOK2 TAGAP CD8A GPR65 CD3E TYROBP CD2 FPR2 CXCL10 ADCY8 LCP2 ITK CD48 TRAT1 LPAR5 ANXA1 C3AR1 CXCR1 C1QC ICAM3 DOCK2 CCL13
Column: jcav13p0496s5.xlsx-Sheet1-Unnamed_9
Caption: Supplementary table 5: Causal network gene pairs with weight 0.5 of 10 cancers  Click here for additional data file

Genes (47): FPR2 ANXA1 TRAT1 GZMA CXCR3 ITK SPI1 GRM4 CD8A P2RY13 ICAM3 GPR65 C1QA ARHGAP9 C1QC CCL5 RGS18 ADCY8 CD48 CCL13 CXCR5 CCL21 CXCL9 DOK2 CXCR1 SLA TAGAP P2RY10 CXCL10 IL12RB1 CXCR2 TYROBP FPR1 CD2 PTPRC CD3E DOCK2 LCP2 CD3G SH2D1A CD3D CD74 C3AR1 LPAR5 ADORA1 FCER1G PIK3CG
Column: jcav13p0496s5.xlsx-Sheet1-Unnamed_10
Caption: Supplementary table 5: Causal network gene pairs with weight 0.5 of 10 cancers  Click here for additional data file

Genes (39): C1QC FPR1 GPR65 RGS18 ARHGAP9 SPI1 CCR4 RGS1 CD8A ICAM3 TAGAP CXCL11 CD3E CCR2 TYROBP SH2D1A PTPRC ITK CD2 CCL13 CXCR5 PIK3CG P2RY10 CD74 GZMA FCER1G LCP2 CCR5 DOK2 CXCL10 CD3D FPR2 SLA CD48 CXCR3 C1QB IL12RB1 CXCL9 DOCK2
Column: jcav13p0496s5.xlsx-Sheet1-Unnamed_12
Caption: Supplementary table 5: Causal network gene pairs with weight 0.5 of 10 cancers  Click here for additional data file

Genes (44): CCR2 CD2 SPI1 CD74 TRAT1 RGS18 GZMA GPR65 CCR1 CXCR5 CXCL9 C1QC ICAM3 SH2D1A CCR8 CCR5 CD48 RGS1 C5AR1 CD3G FPR1 IL12RB1 C3AR1 CCR4 C1QB ARHGAP9 CD3D LCP2 CD8A TYROBP PTPRC DOK2 FCER1G CCL5 DOCK2 TAGAP CXCL11 C1QA SLA P2RY10 ITK FPR2 P2RY13 CXCR3
Column: jcav13p0496s5.xlsx-Sheet1-Unnamed_13
Caption: Supplementary table 5: Causal network gene pairs with weight 0.5 of 10 cancers  Click here for additional data file

Genes (47): GZMA CD74 PIK3CG DOK2 CCR5 IL12RB1 POMC FPR1 ARHGAP9 CCL19 LCP2 CCR7 CXCL11 FCER1G SPI1 CCL20 TAGAP C1QB C1QC P2RY10 TYROBP SH2D1A C3AR1 CD3D CD48 SLA FPR2 PTPRC DOCK2 CD8A ITK CCL13 CXCL9 CD3E CCR1 MCHR1 CXCR3 CCR8 P2RY13 C1QA CXCL10 ICAM3 GPR65 CD3G RGS1 CCL5 CD2
Column: jcav13p0496s5.xlsx-Sheet1-Unnamed_15
Caption: Supplementary table 5: Causal network gene pairs with weight 0.5 of 10 cancers  Click here for additional data file

Genes (48): CXCR3 GPR65 SPI1 TYROBP SH2D1A CCR2 P2RY10 CCL19 PTPRC CCL20 DOCK2 CD2 ARHGAP9 ITK CD48 ICAM3 CCR8 C1QA CCL13 CCR5 FPR1 DOK2 RGS1 LCP2 FPR2 CXCL10 CXCL11 P2RY13 FCER1G CD3G CD3D CCL21 TRAT1 CXCR2 PIK3CG CD3E CCL5 C3AR1 GZMA CD74 TAGAP RGS18 CCR4 CCR7 C1QC IL12RB1 CXCL9 SLA
Column: jcav13p0496s5.xlsx-Sheet1-Unnamed_16
Caption: Supplementary table 5: Causal network gene pairs with weight 0.5 of 10 cancers  Click here for additional data file

Genes (41): NMUR2 TYROBP CD3D IL12RB1 C3AR1 CCR2 DOK2 SLA PIK3CG CCR4 DOCK2 PTPRC CCR5 TAGAP CD2 NMU CCR8 CXCR2 SPI1 LPAR3 CCL20 FPR1 CCR1 P2RY10 C5 ICAM3 CCL5 CXCL9 TRAT1 CD8A SH2D1A CD74 CXCL10 C1QB CCR7 AGT CD48 CD3E LCP2 CD3G C1QC
Column: jcav13p0496s5.xlsx-Sheet1-Unnamed_18
Caption: Supplementary table 5: Causal network gene pairs with weight 0.5 of 10 cancers  Click here for additional data file

Genes (43): DOK2 ARHGAP9 IL12RB1 CD3E CCR1 C5 AGT CXCR4 P2RY10 CXCL10 C3AR1 SLA DOCK2 GPR65 CCL13 CCL19 C1QA TYROBP LCP2 ICAM3 CXCR2 PIK3CG CCR2 CD74 CCR8 FCER1G CD3G C1QC P2RY13 CXCL9 SH2D1A GZMA CCR7 CCR4 CD2 NMU CD48 PTPRC CCL5 CD3D FPR1 CCR5 ITK
Column: jcav13p0496s5.xlsx-Sheet1-Unnamed_19
Caption: Supplementary table 5: Causal network gene pairs with weight 0.5 of 10 cancers  Click here for additional data file

Genes (39): GZMA CXCL9 C1QB LCK TRAT1 CD2 P2RY10 CCR7 CCL13 LPAR5 SPI1 CD8A GPR65 CXCL10 CCL5 C1QC C1QA CD3E PTPRC TAGAP CCR1 NMU CD3D CCR5 CD3G BDKRB1 TYROBP FCER1G ARHGAP9 C3 CCR2 FPR1 RGS18 CXCR1 SLA C3AR1 CD74 DOK2 CXCL12
Column: jcav13p0496s5.xlsx-Sheet1-Unnamed_21
Caption: Supplementary table 5: Causal network gene pairs with weight 0.5 of 10 cancers  Click here for additional data file

Genes (49): C3AR1 LCP2 ICAM3 CXCL10 CXCL9 PTPRC CD48 DOK2 ARHGAP9 CCL21 CXCR3 ADCY8 CD3D CCR7 CXCR4 FPR2 CCL5 C1QC CD74 PIK3CG FCER1G P2RY13 C1QA CD2 CCR1 DOCK2 CXCL12 CD3G SH2D1A TYROBP CCR3 ITK PMCH CCR2 CD3E SLA LCK RGS18 LPAR5 CCL13 GPR65 GZMA FPR1 TAGAP TRAT1 CCR5 CD8A SPI1 C3
Column: jcav13p0496s5.xlsx-Sheet1-Unnamed_22
Caption: Supplementary table 5: Causal network gene pairs with weight 0.5 of 10 cancers  Click here for additional data file

Genes (46): CCR7 TAGAP CCR5 CD74 SLA PPY TRAT1 CASR PPBP CXCL10 GZMA CCR1 SPI1 ITK CCL13 CCR2 CXCL9 CD3G FPR1 C3AR1 CD3D TYROBP CCL5 C1QB CCR4 IL12RB1 CCR8 P2RY13 CXCR2 P2RY10 FPR2 PIK3CG CD8A LCP2 RGS18 CXCR3 ANXA1 FCER1G C1QC GPR65 DOCK2 SST CD48 CXCR5 PTPRC CD2
Column: jcav13p0496s5.xlsx-Sheet1-Unnamed_24
Caption: Supplementary table 5: Causal network gene pairs with weight 0.5 of 10 cancers  Click here for additional data file

Genes (47): CD3D ARHGAP9 CCL5 RGS18 CXCR3 C1QC TRAT1 FPR2 GZMA CCR1 CD3E CD48 ITK GPR65 ANXA1 FPR1 DOK2 SST FCER1G CD74 CCR8 IL12RB1 TAGAP PIK3CG SPI1 P2RY13 SH2D1A CCR5 C3AR1 CCL13 LCP2 PTPRC CD8A TYROBP CD3G C1QA DOCK2 P2RY10 CCR4 CCL21 CCR2 CD2 SLA CXCR5 CXCL10 PPY ICAM3
Column: jcav13p0496s5.xlsx-Sheet1-Unnamed_25
Caption: Supplementary table 5: Causal network gene pairs with weight 0.5 of 10 cancers  Click here for additional data file

Genes (41): PIK3CG CCR7 ITK RGS1 PTPRC SH2D1A SLA CCL5 LCP2 CD74 DOK2 CCL21 C1QC CCR2 CCL19 CCR8 CD3D TYROBP CD2 CD3E TRAT1 SPI1 FPR1 CD8A C3AR1 PMCH CCL13 FPR2 IL12RB1 FCER1G C1QB CXCR3 CCR5 GPR65 CD3G C1QA DOCK2 CXCR5 GPR17 CXCL10 KNG1
Column: jcav13p0496s5.xlsx-Sheet1-Unnamed_27
Caption: Supplementary table 5: Causal network gene pairs with weight 0.5 of 10 cancers  Click here for additional data file

Genes (47): RGS18 C3AR1 GPR17 P2RY10 C1QC CD3G SLA CCL21 CXCR3 CCR2 SH2D1A CCL5 GPR65 PIK3CG LCP2 CASR PTPRC TAGAP FPR2 CD8A CCL13 ITK C1QA CCR5 ICAM3 CXCR5 FCER1G CD48 TYROBP ARHGAP9 SPI1 RGS1 CCL19 CCR8 C1QB LCK CXCL9 DOCK2 CD74 CD3E DOK2 FPR1 CCR4 CD2 GZMA CCR7 CD3D
Column: jcav13p0496s5.xlsx-Sheet1-Unnamed_28
Caption: Supplementary table 5: Causal network gene pairs with weight 0.5 of 10 cancers  Click here for additional data file

Genes (562): SOD2 ITGAX CR1 IL2RA SLC32A1 PTGDR AXL MMP8 COL10A1 TIMP1 CD28 CCL23 PTX3 IFITM2 OR1N2 TLX2 FSTL3 LIN28A LBP GABRB3 NPY5R QRFPR BSN CXCL13 LRAT ICAM1 CYP2C9 CYBB GABRA5 SSTR3 CCKAR TLR10 C8A TYMP CD8B KCNA4 NLRP3 HSD11B1 ACTG2 COL16A1 FGF8 CDH17 TLR1 CYSLTR2 HCN1 GHRH TAS2R1 COL5A3 PAK5 MYLK MMP7 HLA-DRB5 CD80 CCKBR UGT1A4 COL3A1 FABP1 MMP20 PHOX2B CD7 SPON2 NCF2 COL11A1 IHH KCNA1 CCL18 CHGA C4BPA OTX2 CXCL10 TNFRSF13B ADRA2C PRL COL6A1 HDC SCG3 SIRPA BIN1 IRF4 VIP GSTM2 F2 CXCL9 IFNB1 SECTM1 IL24 WNT2 NKX6-1 IFITM1 GRAP2 NGFR BLK IL33R GALNT13 COL19A1 OR7E24 TNFSF4 CDH10 HLA-B CASQ2 GBP1 PAPPA GNAT3 DNAH8 CD38 MAPT GAD2 PTGER2 NMUR2 FBLN5 PLA2G2F S1PR4 CD226 COL5A2 AOX1 DOC2A CD27 FMO2 ADH1A CHRNB2 IL2RG TNFSF11 OR9K2 MYL2 NCAN RAC2 GPR65 CFP PRF1 REN THBS1 RAG2 LCE1D HPSE2 RXFP1 KISS1 FGF19 B2M KCNH8 CASP5 IL7R IL22RA2 APOE CCL11 GRIA4 SERPINE1 SGCA COMP OR2AT4 CXCL6 AGXT CMA1 RAB3B NOX4 MYOG TIMP2 FCER1G CCR5 FYB1 GALNT8 CYP2C19 FGF7 CFI ITGA5 CXCL3 UGT1A8 C5AR1 CHRM2 CCL21 CCL13 CD79A CD274 TLR2 OR10H5 GPR132 GNG4 AOC2 CSF1R IL6 IRF1 PLA2G5 IL12RB2 NOS1 WNT8B C3AR1 ISL1 CCL22 POU2AF1 CDH11 CSF2RB F13A1 TGFB3 HBEGF UTS2 EYA1 CYTIP STAT4 FPR1 ACTA2 ADRA1A C1QB FCGR3A CCL2 OR52N4 TAGLN ASCL1 FABP4 IGLL5 CCR8 CCL1 TRAT1 GLP2R KCNC2 DACH1 LILRB2 LYZ ZP4 IL15 MC3R IL18RAP ITK KERA CCR6 NNMT CD5 CD19 SOCS1 COL1A2 CD79B PAPPA2 RGS7 MEFV KNG1 PDCD1 TAC3 TLL1 RGS4 OR5AU1 CRMP1 GNG8 MUC4 CNR2 ITGB2 DCN PDGFRA SLA2 CD14 ICAM3 VCAM1 FPR3 RCVRN IRF8 LTA IFNG PON1 PTGFR CXCL12 PTGS1 KCNA3 IL33 PIK3AP1 KRTAP21-2 P2RY13 SFRP2 CTSG CALD1 ODAM SP7 CD3D GLP1R DOCK2 KIR2DL4 SLC5A7 ATOH1 CD3E CTLA4 SIRPG ADCYAP1 CD44 CD70 CD74 FASLG APOA2 DRD5 MLC1 CXCR1 OR4A16 CSF2 SELPLG FCGR2B CHAT FBN1 VCAN DPYSL5 CXCR5 CACNG7 UTS2R SERPINA1 TAC1 CD48 TNFRSF4 TYROBP MAP4K1 EDN3 CD40LG OSM C1R CFD CXCR6 OR2L2 BAAT C1QA CHRM4 GZMA CCL25 PLD4 MYL9 PDE4B GRM5 IL12B SLC2A4 FFAR3 NPBWR1 SLAMF1 CYP1A1 CD209 PTGDR2 RDH8 CD36 LCK PIK3R5 WNT9B ATP1A2 F3 FGB KCNH5 DBX1 RHOH IFIT2 BDKRB1 F2RL2 PTGDS C1QC HLA-DRB1 EBI3 DDC IL21 ATP1A3 C4BPB MYOD1 CASR BIN2 IL2RB CXCL5 P2RY10 PDE11A DAB1 NEUROD1 CALCB FGD2 SULT2A1 CD22 UGT1A1 ADH4 LYVE1 FMOD HAVCR2 WNT7A MC4R CCL4 BIRC3 SORBS1 PLAU PRKCB COL6A2 MMP11 CTHRC1 LOX WNT5B TNIP3 DPYSL4 LCP2 SELENOV NR5A1 FOXP3 HCK MMP10 HGF FLT3 GPR18 RGS2 RGS18 TF GPR55 GPC5 SOST CD180 KCNE4 ARHGAP36 ELANE SNAP25 EOMES FCER2 CD4 PRELP PDPN SERPING1 CR2 COL8A2 CYP2B6 LAMC2 DNAH9 FUT5 TLR8 GABRA6 CCR1 LHCGR KCNQ2 TNFSF10 RASGRP2 AXIN2 SPARC KRT1 HPGDS PDYN MT2A LAG3 ARHGAP9 RAMP1 HES6 CD3G HTR6 PGR CCR4 FGF10 CYP27A1 KCNMB1 LMOD1 MUC13 KCNC1 ADH6 MUC21 CACNG2 CYP1A2 PLAT AIM2 SRGN FAS NTSR1 CD69 TAGAP CXCL11 RGS1 KLRC2 ABI3 CXCR3 IL27 HTR2A PTPRC GRIN2C GCG OGN IL20RB VSTM1 PDCD1LG2 EFEMP1 CD72 LTF MFAP5 KLRC1 NPY HK3 IFIT3 TSHR MYL1 ACTL6B ITGAL CCR2 CCL5 SCN2B CX3CL1 CD84 MMP9 PNOC ACAP1 CACNA1D FCER1A LUM C3 GGT5 FN1 ACY3 TPH2 TNFAIP6 INHBA FEV CSF3 CCL20 KLRD1 VEGFC HTR5A GRM3 WIPF1 KCNV1 P2RY6 TNFRSF17 TG CYP2C18 COL8A1 CCL3 PTGIS IL5 P2RY12 GAS6 GABRA1 DAZL COL14A1 GNGT2 LY96 TNFSF8 SPHK1 ARHGAP15 CNTFR FCGR2A OR4D6 SLC11A1 IFITM3 IGF1 DRD1 SH3GL2 PROKR1 CD86 GCNT3 MASP2 CIITA SPP1 HLA-A IFI30 FPR2 CCL19 GHRHR ADRB3 CD8A SPN ARSJ PIK3CG TNFRSF9 SPI1 CXCL1 MCHR2 OR2L13 ISG20 COL1A1 MMP2 SPTBN4 TBX21 DOK2 SEMG1 SIGLEC1 CYSLTR1 ERBB4 ZAP70
Column: jcav13p0496s3.xlsx-Sheet1-Table_S3_Correlation_network_of_pan-cancer; jcav13p0496s3.xlsx-Sheet2-Table_S3_Correlation_network_of_pan-cancer
Caption: Supplementary table 3: Correlation network of pan-cancer  Click here for additional data file

Genes (569): IL15 P2RY12 TREM2 AOC1 FGF1 KLRD1 PDCD1LG2 CYP2C18 DRD1 CHAT CD44 CSF1R KCNH5 REN IDO2 SRGN FGF7 SPHK1 WNT7A HLA-B SOST ADRA1A OMD CSF3 VAV1 GABRA4 COL14A1 RELN CACNA1D CCR5 CD80 IFIT3 HAO1 SOCS1 SH2D1A ARG1 CD79B UGT2B11 PROKR1 CD40LG AOX1 KCNH6 ADAMTS2 CD8B CHRM2 FMOD ITGAD BDKRB1 LY96 RGS2 F3 CSF2 BTK CD300E SMAD9 GABRA2 HTR6 FYB1 CCL19 CH25H CR2 SERPINE1 HTR2A FCGR2B PTGDR2 KCNV1 ADH4 WIPF1 HLA-DRB5 DOK2 HES6 LCK IFI30 CCKAR SSTR3 CXCL3 SFRP4 CCL20 CYSLTR1 CD69 MSR1 CD2 FOXJ1 MMP10 S100A8 PAH GABRA5 LAMA3 MYL9 FN1 OTX2 ITGAX CCL21 ADRB3 ITGB2 TNFSF13B CHRM4 PTGER2 SPN GLP2R NCAN DDC SFRP2 CXCL10 CD14 NMUR2 SERPINB4 NCF2 CACNG2 WNT8B NTSR1 NNMT CCL23 ASCL1 LTB DPYD COL6A1 CXCL5 HBEGF FBP2 SGCD PAPPA NPY MAP4K1 PIK3CG CXCL2 SPARC CD79A IL18RAP PIK3R5 SPIB GRM5 IL15RA CYP2C9 PAPPA2 WNT5B FUT9 CASP1 CLEC5A LRAT HPGDS NPHS1 RUNX3 MMP9 CYP2C19 GPR68 EFEMP1 ACY3 MMP8 GSTA2 OR1N2 CYP2B6 IDO1 IL21R PSTPIP1 P2RX7 PLA2G5 P2RY6 IRF8 CPLX2 UNC13A IL12RB1 KLRC2 COL8A2 CNTFR CD3G LMX1A HTR5A COL11A1 APOA2 PLD4 ADAM12 DRD5 PSMA8 PNOC BIN1 ROR2 IL24 SEMG1 KLK2 CSF2RA VEGFC STAT4 F7 CSF1 IGF1 EOMES PDPN RHOH HCK TYROBP OR2AT4 NEUROG1 MUC5B FPR3 COL5A3 TNFRSF9 NR5A1 NRG1 CCL11 FASLG CD28 MUC4 ITGAL CIITA OVGP1 GPBAR1 GNG8 PLN CXCL9 UTS2R DPT MYOCD CALCB P2RY13 IFITM1 ZAP70 LPXN IRF1 MC4R OR9K2 HLA-DRB1 GNAT3 FMO1 CPA3 NEUROG2 CCR6 WNT9B IL6 NRP2 IFNG UGT2A1 FLT3 MFAP4 CAMK2A TAC1 CD36 TAGAP SLC18A3 ATP1A2 HEPH CDH11 CXCL11 HLA-A LEFTY2 CCR1 MYLK DOCK2 FGD2 B2M IGLL5 CD27 OR52E8 STRA8 COL8A1 FBN1 CCL5 PEX5L GPR65 CD3D NEUROD4 SNAP25 IKZF1 SORCS3 BEX1 TNFAIP3 CD3E TNFRSF11B C1QC FPR2 DNAJC6 OR2L2 CD86 RPH3A AMPD1 CHRNA4 FMO3 IFIT2 PTPRC PLAU GRM3 FCER1A TSHR FGB HELT MASP2 LCE1E ELSPBP1 CFP PTGDS SLC11A1 HAO2 CYSLTR2 NPY5R TAS2R1 IFNL2 BOC ACTC1 ADCYAP1 MAPT MYLK3 SIGLEC11 ADAMTS12 C1R VSIG4 IL12B C3AR1 CXCR6 FBLN5 NOS1 INHBA ARHGAP9 C3 PRF1 COL10A1 CXCL1 OR7E24 GCNT3 TAC3 ANKRD1 UGT1A1 BAAT OR5AU1 UGT1A4 RLN3 CD274 CYP1A1 C4BPA IRF4 TNFRSF4 ATOH1 UGT1A8 GPC5 GAD2 PPP1R9A LHCGR IL2RB ITIH1 CLEC1B CCL3 ESRRG MUC13 TLR2 IL2RA PRL PRELP ARHGAP36 STAB1 IFITM3 MMP7 NKX2-2 ELANE PIK3AP1 GAS6 ERVW-1 NCR2 POSTN DES CD300LB CR1 CHSY3 COL3A1 KCNQ2 CNR2 CD7 NKX2-1 SH3GL2 MYOD1 GLP1R MCHR2 C1QB COL6A2 CD72 C1QA F2 EYA1 CD8A KCNMB2 SOD3 SPTA1 GPC3 SLC22A2 COL19A1 CFI DPYSL4 C5AR1 MUC21 GPR55 IFNB1 ISG20 IL11 OR52N4 MSC C4A SPHKAP RGS7 LOX F13A1 GABRB3 UBASH3A KLRC1 RGS18 GGT5 SCN5A ITGAM TRAT1 CSRP3 CD5 COL1A2 FXYD4 GPR132 CASR PDCD1 GCG CCR4 CD209 COL16A1 ADH6 IL27 PTPN22 CXCR5 MC3R JCHAIN HSPB2 GRAP2 IL33 HLA-DQB1 CCL2 CXCL12 RIMKLA SPP1 OR4A16 LUM CXCR1 FOXP3 PAK5 CCR8 CCL4 IGFALS RXFP1 VCAM1 TLR6 SLC2A4 MYL1 ACTG2 CCKBR C8B ICAM1 FFAR3 KRT2 LMOD1 CCL25 LYZ CDH7 TBXAS1 GABRA6 MMP2 GZMA FGF8 CD19 FGF10 CACNA1I KCNA1 PRKCB KCNC2 DACH2 PGR CALD1 THBS1 IFITM2 PTGS1 SERPING1 KISS1 NKX6-1 MFAP5 ITGA5 ITK CXCL13 KLF9 CRMP1 CXCL6 TGM2 CD38 IL21 TIMP2 CDH10 CD40 GNG4 C4B EDN3 VIP ODAM PLA2G4C CFHR5 TRDN SIRPA IRS4 CCL8 PLA2G2F VCAN CTLA4 FPR1 NCF4 MMP3 CFD ADIPOQ GPR18 CTSK IL12RB2 ARHGAP15 DDR2 GRK1 CXCR3 GBP1 TNFRSF8 GHRHR FCGR3A KCNA3 CSF2RB TGFB3 CYBB SP7 TF KERA ARSI CYP1A2 PDYN S1PR4 KCNH8 COL2A1 MYH11 CRLF2 SLPI CGA NPBWR1 IL2RG BLK PCK1 TLR1 GSTM2 SLA ADRA2C FAS OR10H5 P2RY10 SORBS1 SCG3 FOXN4 COL5A2 SERPINA1 KCNA4 ERBB4 LAMC2 PTGDR CD1C GALNT13 IHH RGS4 FCER1G RGS1 ABI3BP OR2L13 F2RL2 QRFPR GSX2 CCL7 PTGFR CCR2 KNG1
Column: jcav13p0496s3.xlsx-Sheet1-Unnamed_1; jcav13p0496s3.xlsx-Sheet2-Unnamed_1
Caption: Supplementary table 3: Correlation network of pan-cancer  Click here for additional data file

Genes (226): DOK2 MAP4K1 TLR10 SCG2 LIN28A CD8B ITK IL2 APOD EOMES IL2RA CD69 RGS18 TRH CCL21 CCR4 PRF1 CSF2RB NCF2 IRF8 GSTA2 CCR7 ICAM3 IL2RG IRF4 TNFRSF1B SPI1 CXCR5 CCL5 GAD2 CXCL11 CD74 CR2 GPR65 ALDH3A1 CCL19 CD80 SOCS1 HCLS1 FGB CCL18 CXCL9 MUC17 TNFRSF17 CD7 CYP2A13 PTPRC S1PR4 FOXP3 PROKR2 SELPLG LCK CD5 CD48 UGT2B7 DPP4 OR10Q1 CTSS CD40LG TYROBP SST DEFB1 HRG DRD1 SLA2 NPY KLRD1 P2RY10 CCR1 NTSR2 IL21 ITGB2 IL18RAP TRAT1 CHRM2 CCR5 GZMB KCNQ2 PRKCB TNFRSF13B FCER1A HLA-DRB5 C1QB CACNG7 IL12B PDCD1 TNFSF8 SYCE1 CXCR3 KCNA4 CCL17 SEMG1 CD180 GHRH INHBE GSTM5 CD8A CHRNA3 SNAP25 PMCH IL7R CD28 CHRNB2 PIK3CG FGA CCR2 AKR1D1 CCKBR CSF1R CD244 CCR8 CD14 SIRPG ALOX15B EBI3 CXCR6 CCL23 CCL2 SLAMF1 GBP1 LGR5 HLA-DRB1 SSTR5 CIITA CXCL10 XCR1 STAT4 ANK1 TNFRSF9 CD226 MUC7 BLK RASGRP2 KCNA3 SELL CTSG CALCB FGD2 CNR2 CD86 CYBB HRH3 DOCK2 TBX21 TLR8 NOS1 FYB1 UTS2 C1QC KLRK1 SRGN BIRC3 LBP LCP2 CSF2 UNC79 TXK PNOC SHH FGR GPR18 KCNC1 P2RY12 LIPG LHX8 FPR3 CD3D CTLA4 VCAM1 CD3E GABRA1 PDCD1LG2 LAG3 EGFR CD247 GRAP2 SSTR3 IL2RB SULT1E1 C3AR1 P2RY13 IFNG OR52N4 CD4 CD27 ZP2 FCER2 IL1B SIGLEC1 LTA MMP8 GZMA ZAP70 CSF3 CCR6 NTS POU2AF1 CMA1 CD79A CRH CD38 CD84 PIK3AP1 PLD4 SCG3 FCER1G PRKCG IL9R INHA CHGA GHSR PLA2G2A FPR1 PENK NPBWR2 FASLG FCGR3A CCL13 OR52N2 HTR2C SERPINB4 CD79B FPR2 VTN LYZ CCL4
Column: jcav13p0496s3.xlsx-Sheet1-Unnamed_3; jcav13p0496s3.xlsx-Sheet2-Unnamed_3
Caption: Supplementary table 3: Correlation network of pan-cancer  Click here for additional data file

Genes (224): IL18RAP CD48 CD247 LTA CCL21 IRF8 HLA-DRB5 SRGN CTSS GBP1 CCL7 KLRD1 XCL2 NPY PLA2G4E PLD4 C3AR1 ODAM GPR18 IRF4 CCR8 PRKCB CCL4 PTPRN CXCR3 KLK2 S1PR4 IGF2BP1 OR1N2 FOXP3 P2RY13 CD5 CD8A NTS DPP4 NTSR2 IL21 ACE2 ITGB2 SH2D1A GZMB LCK GSTA2 GFI1 CCL2 IFNG FGR XCR1 DLX1 CHRNB2 KCNH6 FPR1 ZAP70 GABRG2 C1QC CHGB ALB CD69 BLK CD209 VCAM1 ARHGAP9 HCLS1 SOCS1 CGA KCNA3 SYCP1 MUC17 GRAP2 HLA-DRB1 NCF2 CD300E CXCR6 ADRB1 KCNA4 LYZ SCG2 KCNQ2 CXCR5 GHSR CNR2 PIK3AP1 EOMES HRH3 NPBWR2 TNFRSF9 CD28 NOS1 SLA CYBB RSPO1 RYR2 PMCH CD38 IGLL5 GAD2 IL2RA UNC80 TXK CTLA4 FGA TNFRSF1B CHRM2 CXCL11 OR52N2 CD79B CCR7 PRF1 ADH7 PIGR SERPINB13 CRH KLRC1 SIGLEC14 CD2 CD300LB IL2RB CD1C LIPF INHBE IL12B CCR6 SEMG1 CCR5 CCR1 CD8B CD86 CCL8 TYROBP PENK ALOX15B CCR4 IRS4 PDCD1LG2 DOK2 FASLG CD3G CCKBR IL2 GPR55 CD80 GSTM5 GZMA NKX2-1 HLA-DQB1 CCL19 EGFR FCER1A SPN STAT4 IL12RB1 IL21R CD14 PROKR2 CYP2A13 FGB FPR3 CPLX2 MUCL1 LTB BTK PDCD1 APOA2 JAK3 FYB1 SPIB UGT2B7 CACNG6 IL1B P2RY10 SSTR3 CCR2 CIITA RGS18 TNFSF13B MAP4K1 FCGR3A ARHGAP15 SST SELL SHH ITK CCL23 TLR7 TRH SFTPA1 CD3D PIK3CG HCST CALCB JCHAIN CD40LG P2RY12 DRD1 CCL5 CARD11 PTPRC CXCL9 CXCL10 TAGAP FCER1G UBASH3A FPR2 CSF2 SERPINB4 GPR65 CD19 MMP1 NRCAM TNFRSF8 IL2RG CSF1R OR52N4 CHRNA4 CSF2RB NCF4 C1QA IL7R PNOC TRAT1 SCG3 CD3E SSTR5 PRDM14
Column: jcav13p0496s3.xlsx-Sheet1-Unnamed_4; jcav13p0496s3.xlsx-Sheet2-Unnamed_4
Caption: Supplementary table 3: Correlation network of pan-cancer  Click here for additional data file

Genes (293): UTS2B TNFRSF17 DOCK2 RHOH DPYSL4 LTF CXCL11 IL1B C1QC FPR3 CYP7A1 KCNA3 FCGR2B PPBP CD3D TNNT3 DPYSL5 HCK MFAP5 IL18RAP HRH2 GPR18 GNG8 IGF1 SELL GPR65 ITGB2 GALNT13 CCL5 GALNT14 TBR1 SST OLIG2 CCL3 LHCGR CD79A WNT2 TSHR IAPP CYP3A4 IBSP CXCL5 CD80 CHRNB2 ESR1 PTH2R CD247 CD244 CXCR5 ADH1B NCAN SULT2A1 THBS2 LY86 ITK RAMP1 PRSS1 HPGDS FPR1 LRAT EGR2 CD28 CIITA COL8A2 DOK2 ICAM3 CHAT CYSLTR1 NCF2 CCK BLK HRH4 FABP4 HLA-DRB1 EPHA5 NEUROD1 KRT14 SLN PTX3 LSP1 DAZL CXCR1 CNR1 NLGN1 FOXP3 CD8A LUM CTSG CCR8 P2RY13 LRRTM2 CD74 GFPT2 FCGR3B GAD2 TNFRSF9 TLR1 P2RY10 CCL19 CXCL9 TACR1 KCNQ5 FGF21 FGF10 HBZ HTR2A TLR8 IL2RB HCAR2 HSD3B2 MMRN1 GRIN2A CD22 CYP1A1 MAP4K1 CXCL10 KCNB1 CD226 KERA IL6 ANK2 LY96 IL7R TAGAP UNC5A TRAT1 FGR CD7 ITGA2B CD14 LHX8 CCR5 FOXL2 CCL18 IL5RA C1QB COL19A1 CCL21 MGAT4C DCN CHGA SRGN GALNT15 CD48 TYROBP SERPING1 EFEMP1 IL2RA TGFB3 PAPPA2 CD86 PTPRC CCKAR MMP9 CXCL13 SULT1E1 APOE UGT2B4 FCER1G CXCL6 TNFRSF13B HS3ST2 CCR1 PIK3CG SFRP1 DPYS MC4R EBI3 SIRPG CD180 OSM ACTN2 PYY CMA1 PROK2 HP VSTM1 CD84 ARHGAP36 CALCB CCL4 PNOC MS4A2 PTGFR HAND1 HRG CD274 OGN LIPC SLC14A2 MMP13 KCND2 RXFP2 KCNA4 FGF7 SIGLEC14 CCL25 CCR7 IGFBP6 CYP7B1 AVP TREM1 SFTPC XCR1 FYB1 COL20A1 CCL13 FPR2 GUCA1A MASP1 CCR4 TNFRSF18 CXCR6 TLR10 PTGIS LRRC4C FCGR3A COL10A1 GALR1 FGF6 FEZF2 TCN1 SUCNR1 FMO2 SELP TBX21 HTR7 PRKCB FCER2 C3 ALDH1A2 CCL1 RETN LCP2 CYP1B1 IFNG CDO1 MMP1 HRH3 CCR2 IL13 CCL22 MEOX1 SPI1 SLC32A1 THBS4 PDCD1LG2 MUC16 CACNG7 RSPO2 TAS2R50 ADCYAP1R1 GZMA INHA SSTR3 CD3E CCL2 RGS18 BMPR1B PRELP APOB CCL17 ERBB4 OR52N4 CCL11 IL21 CTSK MMP2 PROK1 ARHGAP20 HLA-DRB5 DRD5 CD4 RGS1 C3AR1 CACNG2 ITGAX CD69 SLAMF1 TLL1 P2RY12 ACTL6B RASGRP1 MMP8 CNR2 RIC3 CACNG3 ADCY8 AVPR1A EOMES POMC FFAR2 IL12B
Column: jcav13p0496s3.xlsx-Sheet1-Unnamed_6; jcav13p0496s3.xlsx-Sheet2-Unnamed_6
Caption: Supplementary table 3: Correlation network of pan-cancer  Click here for additional data file

Genes (308): CCL25 GALR1 DSE IL2RA HK3 IL12RB1 MS4A2 CCL2 ELSPBP1 CYP7A1 CCL17 GZMA PDE6G AVPR1A NKX2-2 CTSK SFRP4 CPS1 RGS1 TGFB3 RSPO1 LIPC CXCL9 RAMP1 CACNA1B CD247 KRT5 PTH2R CD300LB LUM CXCL10 POMC MAP4K1 RORB GPR65 P2RY12 CYP3A4 SFTPA1 MFAP5 BAAT CD163 CCR8 HCAR2 ADIPOQ HP EOMES P2RY13 IDO1 IGF1 NRXN1 ADCY8 DAZ1 TRAT1 COL11A1 SELP CRHR1 CSF1R CCL3 HCLS1 HTR7 GPR18 CCL4 C3 IRF4 CD3E CALCB DCC CCR7 FCGR2B BLK CNR2 PAX1 IL21R GNG8 UGT2B4 MC4R SUCNR1 CD79B CD79A ADH1B SNAP25 COL8A2 CD28 SIGLEC11 PROK1 THBS2 COL19A1 JCHAIN HLA-DRB5 HLA-DRB1 LHCGR MMP2 CD14 FGF10 SFRP2 CCK NCAN HRH4 RGS18 UTS2B MMRN1 HRH2 PAPPA2 CLEC5A CXCR5 C3AR1 ERBB4 IFNG CD3G MMP3 NRG2 TLR7 PTPRC CD180 CYP1A1 XCR1 CFH IL21 APOE FCER1G CD80 TNFRSF9 CSF3R MASP1 PYY TSHR DPYSL4 TYROBP OLR1 TLR6 MGAT5B MTTP AVP GREM1 FBLN2 CHRNA4 CCR4 CCR5 CYP7B1 C1QA AHSG SRGN BTK MSR1 CTNNA3 CNGA3 TREM2 SPTA1 IL1B ITK IL12B WNT2 TAS2R50 KCNIP1 TLR1 PRSS1 OMD ADCYAP1R1 CXCL13 PRELP SSTR3 CFHR1 SELL CD48 MMP8 TNFRSF18 KERA KCNB1 CYP1B1 CCL21 KCND2 GPC6 OR13H1 PRKCB SH2D1A PIK3R5 MMP1 GABRA4 ITGAL SCG3 CCKAR PTGFR POU3F1 TACR1 FPR3 ITGAM CACNG2 ADAM12 PLN CD86 KCNQ5 FMO1 HTR2A TNFSF13B CXCR1 IL18RAP SLC12A1 MMP9 VSIG4 PTGDS PNOC SPP1 GALNT15 IGF2 RXFP2 VSTM1 FCN1 SST CGA CNR1 GRIN2A IL2RB RHOH PROK2 COL20A1 ACTN2 ADAMTS2 CYSLTR1 CXCL5 CR1 HCK RELN KLRD1 FCGR3A ALOX15B EPHA6 MUC16 HCAR3 FCER2 PIK3CG KCNA1 CXCR6 POU4F2 CCR2 NR0B1 CCR1 SIGLEC14 CACNG7 HRH3 POSTN DPT ADH7 SERPINB4 PDCD1LG2 FYB1 CD69 FPR1 GAD2 HPGDS IL13 FGF7 TBR1 CACNG6 PPBP IAPP APBB1IP CD3D NKX2-1 FOXP3 CD300E CSF2RB CHRDL1 DRD5 SLA C1QC IL6 CYBB FGR SERPING1 DOK2 CD209 NTRK1 EPHA5 CLEC4M IDO2 ARHGAP9 GCGR ITGAX GDF6 INSM1 MDGA2 DGKB IGLL5 GALNT13 CCL8 HLA-DQB1 CCL19 CD8A NTNG1 MUC2 LY96 SERPINB13 CR2 CXCL11 FPR2 KCNA3 NCF2 CCL11 LRAT ITGB2 S100A8 NR1H4 CD2 HSD3B2 FFAR2 CD274 CCL7 CCL5
Column: jcav13p0496s3.xlsx-Sheet1-Unnamed_7; jcav13p0496s3.xlsx-Sheet2-Unnamed_7
Caption: Supplementary table 3: Correlation network of pan-cancer  Click here for additional data file

Genes (418): CCL4 CRH CDH2 CCL28 CD3G B3GNT7 ITGB2 HTR6 GBP2 CTLA4 TRAT1 SLCO1B3 TNFRSF9 HTR3C OR7D2 ADAM2 CD48 CLDN16 PGR AQP1 HTR3E IVL FCGR2A UGT2B7 LDHC FCER1A COMMD3-BMI1 PTGER2 KL IKZF1 DES LCP2 PDZD7 P2RY12 DOK2 SPI1 FPR1 IRF8 CXCR3 GCNT4 HTR2B CMA1 XCL2 AKR1D1 HTR7 HK3 CASP5 PDE6H GCGR IL10RA NFATC2 HRH2 ADAMTSL4 PLAU MYH13 CNR2 PKP2 CD4 IFNG CXCR1 CXCL10 BIRC3 ICAM3 ITK PTGFR CHRM2 MUC13 SUCNR1 BLK LY96 GPC5 CIITA DRD2 COL4A3 CD79A CXCL13 FOSL1 HPGDS NEB CD40 HTR3B SCGB3A2 SPN IGF2 TNNC2 CYP2A6 ARHGAP9 MC4R ARHGAP15 ADCY10 TSLP CD8A ADCYAP1 GBP1 TNFSF8 RGS4 SERPINB2 LIPG COL7A1 GLP1R CSF1R ADRB3 SGCG CD5 PTX3 TYROBP C1QC OR1J1 LBP KLRC4-KLRK1 CD44 NR1I2 F13A1 CXCR5 NPY1R INHBE CCL17 OR52N2 ZBTB32 LIPC UGT2B17 IL22RA2 ADORA1 DPYSL5 IRS4 GSTA3 TNFRSF17 DHRS9 OR51B4 DAPP1 MMP7 ALOX5 USH2A RXFP3 SLC16A8 CD274 IL5RA GZMA SLC4A1 PRF1 LPAR5 GSTA1 C1QA CXCL11 CXCL9 GPR55 CLDN14 HLA-DRB5 GRM4 HLA-B FXYD2 CALB1 CCKBR TNFRSF13B ZNF311 PLB1 FGF9 CD74 DST IGFBP6 PRKCG UTS2 ATP6V0A4 PLAT GPR65 ODC1 CD28 ADH1C MUC21 TNC RET NPW FXYD1 KCNA2 C1QB PPBP OR2W3 SIGLEC1 ARHGAP30 ITGAX CRHBP SHC4 ANXA1 FGD2 NMRK2 TUB CD79B PHOX2B LY86 STAB2 TYRP1 CCL3 PDE1C TNFRSF13C ALDH1A1 ADCY8 XCR1 CD86 OPRK1 ADRA2A SIRPG HTR3A TLR8 BTK TLR10 CCL13 CYP3A5 FGR GPD1 ANOS1 ITGB7 NLRP4 SLC5A1 MYCN CYBB CD22 PIK3R5 CD80 UTS2R P2RY10 CYP1A2 CLDN18 RGS1 GATA4 HCRTR2 PTPRC CTSG CD3E RSPO4 TLR2 ABCB11 IL7R PLA2G5 EOMES DOCK2 IL1A ITGA2 FCGR3A TAGAP AVP PRKAR2B COL23A1 RAMP1 GDF7 BATF3 WNT3A TPH2 FLT3 RORB GLUD2 CXCL6 GALNT5 EBI3 FPR2 ETNPPL TCN1 SIGLEC14 CXCR2 AMPD1 CHST6 KCNJ5 CYSLTR1 IL2RA COL17A1 HTR1A CCL19 DYNC1I1 FUT7 CX3CL1 CCL21 CYP2S1 IL7 PENK GALNT8 CDH3 P2RY4 MSX2 P2RY13 PTGDR SCML2 SELPLG SLCO1B1 SCGB1A1 FOXP3 CALCA RGS18 MS4A2 TWIST1 AGXT PLA2G4A TUBB4A IGF2BP1 PLA2G2F PRL KCNN4 CD3D OXT LPL MMP10 KCNG1 INHA NLRP3 HCK WNT10A GNRH2 EDAR SIRPA SELL ATP1A3 IL24 KERA HTR4 GRIN2B EDN2 SRGN PRPH SPTA1 SCN2B DPYS FCER1G NRCAM PIK3CG TNFSF11 F10 CHRNA1 CDH12 GRM5 VCAM1 COL11A1 SLC9A3 CYP4F3 SSTR5 DNAI1 LTA ESR1 CALCB AGRP AURKC HSD11B1 CHRND CHRM4 PPARGC1A EPHA7 GPR18 CHRNA3 RSPO1 TGFBI NPFFR1 FXYD7 CD14 CYP2A13 CCR6 IL1B RBP2 HOXB4 MMP13 AVPR1A TBX21 PDCD1LG2 CD70 FGF10 HP HLA-DRB1 FASLG LYZ GATA3 KLRC1 NPY5R RXRG HTR1B CBX2 CD69 HBA2 HDC HBE1 PRKAG3 MYBPC2 COL22A1 ENO3 RGS7 HAO2 CCL5 REN KISS1 KCNF1 SECTM1 CD19 HRH3 AMHR2 COL2A1 FAS MMP11 MCHR1 PDCD1 TRPV6 PNOC ELANE CACNG8 EREG CD84 CATSPER1 CSF2 CD7 CBR3 ACKR2 SERPINA5 OR52N4 FLG IKZF3 EDN1 PDE6G TFF2 STMN2 SCG2 NTSR1 C3AR1 GHRL PTAFR
Column: jcav13p0496s3.xlsx-Sheet1-Unnamed_9; jcav13p0496s3.xlsx-Sheet2-Unnamed_9
Caption: Supplementary table 3: Correlation network of pan-cancer  Click here for additional data file

Paper: PMC8771530 (part 2 of 4)
